Gene lists read by software from the paper's tables and supplementary files (Rummagene). Names were converted to human gene symbols, whatever the organism studied; row order is not kept.

Genes (645): FEZ1 GNG11 ZNF681 ZNF136 SLC22A17 TENT5B SYT1 NR4A3 PLEKHA4 TBC1D3B AP3B2 PCDH10 PLEKHG4B SLC4A3 ZNF528 GPR162 GRIN2D NAP1L2 TOR4A TRAM1L1 OAS2 NHSL2 FOXA3 TRIM38 TRANK1 NOVA2 AGAP2 KREMEN2 SLC6A4 ERAP2 PPP1R1C TRIM62 COL5A1 BASP1 LXN CHRD MAP1A PCDH7 ZNF416 DISP2 CNTNAP1 PRDM16 P2RX7 APBA1 IRF9 COL9A2 TULP2 EHD2 FOXP1 ITPR1 COL5A2 IFIT3 FOXD2 IFIH1 SLC5A5 HAAO ST8SIA4 FBXL16 REPS2 SMTN TTC34 DACT3 TBX6 C3orf62 IKZF2 TMEM54 MAPK13 SNPH ANXA1 ADAP2 TSSK4 MAFB MAPK11 TEAD3 RIPPLY3 EFEMP2 ZNF284 AHNAK PALM3 EDA2R ZSWIM4 TCF24 BSN ZNF506 ZC2HC1C ZNF548 ZNF404 CLCNKB BCHE CDO1 RIMBP3 ISG15 TMEM86A ABCG4 STRADA CMPK2 NPTXR FBXO41 TMEM221 ZNF547 APOBEC3B CACNB1 MBOAT1 GLT8D2 FAM50B SYT17 SORCS1 KAT2B CPM LAMA2 FGF13 TAPBP COL7A1 ITGA9 FAM227A ZNF264 PCLO SHFL CD40 TMC4 EDNRB PEX6 YPEL4 ZNF772 TREX1 OAS1 HELZ2 SHISA2 NAGS GRM2 ADAMTS9 NPTX2 DCHS1 RAB3B CRISPLD1 SCART1 INA PHLDA2 FADS2 IFI6 RIMBP3C RNF175 CFHR3 CYP1B1 ATP6V1G2 C3orf18 ZNF223 FBN1 CELF5 NXPH3 UBAP1L DTX3L SAMD9 SCN3B MEIS3 STXBP5L CLU SEZ6L2 TSKS BARX1 SRGN RSKR ITPKB TMEM121B SLC9A9 STX1B ARHGEF19 OPRL1 SPTBN4 CASP10 RSAD2 EFHC1 ADSS1 PLEKHH2 ZNF222 IFI27L2 CORO1A TLDC2 CFAP44 DLGAP3 CCDC89 SLC17A7 PPP1R3F TGFB1I1 YBX2 THPO SEMA3E APOBEC3G KCNC1 IFI35 CNKSR1 KSR1 RELL2 BICDL1 DHX58 PDGFRA RIBC2 FRAT1 CCR10 TBC1D3G FOSB CSPG4 ZNF470 CCNI2 ZSCAN18 LRRCC1 H2BC5 CDK5R2 RIGI SARM1 IGFBP6 ZNF224 SPDYC H2BC21 LHX9 CD24 TOGARAM2 IFI44 CTF1 HSPA2 CORO6 COL3A1 ITGA8 ZNF98 KLLN ABTB1 KCNN3 SYTL5 H3C14 TRIM5 MXRA8 ZNF540 LBX2 ANKRD24 IFITM1 RTN1 MMP2 XKR7 RUNDC3A PAPLN ARHGAP23 RASD2 GALC KIF5C SLC30A4 CAVIN1 ADAMTS7 ALS2CL TMEM59L TCEAL6 NRP1 CACNA1G MAPK8IP2 FCHO1 TMEM145 PRSS23 OSR1 RYR1 YPEL1 SLC2A10 LYNX1 ZNF221 KCNS1 CCDC24 PLXDC2 ARTN PXDN ZNF880 PCDHB15 XYLT2 UBE2L6 FRRS1L MOB3C CD274 MTCL2 TBC1D2 SLC27A1 FRMPD3 THRB ZNF234 PARP9 SLITRK5 ANK1 EPSTI1 ZNF396 SLC16A5 ZNF563 DEPP1 TRPV4 NMUR1 TIMP4 TTC9 EMILIN1 ZFP28 DLK2 TGFBR2 RDH5 KIF12 COMP TP53INP2 CFAP20DC SCN2B IL17RC SLITRK3 ZNF530 CYP2U1 CHRNA9 DUSP15 NAV2 MST1R DGKA VAV3 ZNF230 OAS3 SLC46A1 FBXO27 SLC12A8 PLSCR4 TRIM6 GPR50 ZNF549 ALKAL2 EOMES SMPD1 ZNF492 OLFML3 SLC17A9 IRAK2 THRA MAPK10 RAB37 HLA-F DOK4 FAT4 ZNF608 IFITM3 TP53I13 ITGA7 EDIL3 GNB3 NES DKK1 NR2F1 GSDMB CLCNKA IFIT2 C16orf86 ACE2 C2orf81 TMEM179 MYO18A ADAMTS10 GPR173 TPPP3 FHAD1 TLX3 CRMP1 FRMD4B MATN3 MID1 HPCA KCNN1 ZNF682 TBC1D3 CYP27B1 CARMIL3 LMTK3 CAPS SVEP1 IFI44L TBXA2R ENPP5 TGFB1 BTBD8 VSIG10L CYP2D6 APH1B LRRC4B ZNF417 DUSP23 APLP1 MDGA1 IFI27 DTX3 BATF2 PLXNA2 BTN3A3 CPQ WDR86 PEG10 MFSD2A GCNT4 CCDC136 SPMIP8 CALCRL TCEAL3 GPR75 ZNF225 GPC2 AARSD1 CRELD1 ZNF304 WNT5A KCP PLEKHM1 ZNF726 FBXO2 ZNF331 SYN1 TEX14 PAOX RBM43 DMBX1 DOK7 NACAD GCNT2 ZNF737 RRAS GNAO1 ZNF91 TRIM22 TPBGL KIF26B MAMDC4 APOE CD37 CA11 TCEAL7 SPACA6 SYPL2 ZFHX2 H2AC6 PCDH19 TMEM35A FABP6 KCNC3 IRF7 ARID5B S1PR3 GIPC3 QRICH2 CDKL5 ADAMTS15 ZNF233 ART5 CCDC184 LGALS3 TRIM47 RNFT1 NEK8 VWA5A BST2 XYLT1 LAMB2 IGFBP5 PLAC1 ODAD3 TFEB SYT13 MEI4 RTN2 CELSR3 ABCA5 AKAP3 GATA5 ZNF467 CALHM5 ZNF595 CLEC4F HEMK1 CD19 NICN1 CCDC69 CIART SRRM3 TMEM37 LRATD1 PDZD4 CBLN3 GFAP ZNF468 AK7 FAM222A SP5 DNALI1 ZNF285 CACNA2D2 ERBB3 LIPE ARAP3 CDH3 ZNF700 AHRR ZNF793 RASIP1 ASPHD1 CYP26B1 OPHN1 MYO3A BATF3 ABHD1 ZNF155 C1RL SFXN3 H3C6 KCNT2 ZNF471 PIF1 DCHS2 EPHB3 CCDC116 MAP6 AQP3 MGAT5B ZNF570 PIANP DOK3 PROCA1 SCN5A DMRTA2 CLIC5 TBC1D3L EPOR CHGA AIFM2 VWA5B2 TRIM56 WDR88 RNF207 TXLNB RIPPLY2 ABHD15 ARMCX4 SCG3 SRCIN1 SLITRK6 CHGB C1R DZANK1 SCN8A ATXN1 GFI1 PRR29 SHOX2 KCTD19 ITGA3 TMEM200C NYNRIN BCDIN3D CITED4 CHSY3 ACSS3 PRRT3 ANGPTL2 CALY OLFM1 PNMT ZNF780B NMI JPH3 CCDC88B CDC42BPG MYO7A HERC6 SYTL4 TCP11L2 BRICD5 ZNF441 KCNS3 SLC4A8 ZNF841 TNNT1 PTPRH SYT3 COL1A1 PRSS35 GABRB3 TFPI2 IFIT1 STMN2 ARSJ RAPGEFL1 RCN3 SYNC CDKN1C TSPAN10 GPR137C RTN4RL2 SERPING1 ASAP3 CACNA1B CMKLR2 LTK HAP1 OTX2 EXO5 UNC13A C1QL1 SLC6A17 ZNF17 AGFG2 OASL TTN ZNF419 GPR61 YJEFN3 ZBBX HCAR1 H3C15 EMILIN2 RIMBP3B SLC15A2 PLCD1 MAF STS TXNIP OTULINL HLA-DPB1 TMEM63C ZNF235 ABCA1 DNAJC22 CXCL12 SLIT2 PDE2A CLIP2 SPATA31H1 BTD USH1G FOXN4 AOC3 ZNF226 SPATA20 REC8 PHF11 TMTC1 PARP10 IGFBP4 SPI1 SARDH PLPP7 INKA1 ACBD4 STYK1 C20orf204
Column: srep28299-s2.xls-Table_S2-Table_S2
Caption: Supplementary Information

Genes (643): RIMBP3 GPR173 LTK DUSP23 KIF26B CNKSR1 MAPK10 SLITRK3 IFI6 FEZ1 NPTX2 USH1G HLA-F COL7A1 PLCD1 DTX3 AHNAK ZNF772 ZNF506 PLEKHH2 ZNF530 COL3A1 FBXO2 EMILIN2 GNG11 STXBP5L TREX1 APLP1 MYO7A GCNT2 ITPKB TMEM200C CFAP44 VWA5A ZNF682 ZNF230 SLC30A4 ARID5B TGFBR2 NEK8 H3C15 CDKL5 CASP10 CLIC5 SYT13 RYR1 ZSCAN18 SPDYC CDC42BPG GABRB3 IFITM1 CFHR3 ZNF492 IKZF2 TPBGL PEX6 CCDC116 RIBC2 OTX2 MAF BATF3 RAB37 TRIM47 TRIM62 CITED4 CYP27B1 CCDC89 CMKLR2 SLIT2 FAM50B ADAMTS10 LRRCC1 VWA5B2 ABCA1 THRB ZNF681 FBXO41 XYLT2 TENT5B NR2F1 GNAO1 CD37 CACNB1 SCN8A SYT1 TMEM221 OPRL1 OSR1 GFAP KIF5C IFI27L2 PLEKHA4 CXCL12 TLDC2 TRIM38 TAPBP TP53I13 ST8SIA4 TRANK1 FAT4 ZNF234 BICDL1 FBXO27 SPATA31H1 PIF1 CD40 CTF1 DLGAP3 TTN ZNF419 SLC17A9 RIPPLY3 NOVA2 LRRC4B SPACA6 ABTB1 MID1 CDO1 RTN4RL2 CCDC88B ANXA1 COMP SLC2A10 BATF2 C1RL MOB3C HAP1 MST1R SEPTIN4 CDH3 JPH3 CACNA1B SYT17 AKAP3 AQP3 ZNF91 CPM DOK4 CD19 DHX58 VSIG10L SYN1 IGFBP4 SPMIP8 SCN5A SPTBN4 PLXDC2 ABCA5 ZNF540 AGFG2 INA MBOAT1 TRAM1L1 TIMP4 PIANP IRF7 RIMBP3B ZNF793 FRAT1 DGKA PTPRH GPR162 TRPV4 GPR50 TOGARAM2 IFIT2 PXDN MTCL2 KCNC3 ERAP2 RRAS GNB3 CRELD1 DMRTA2 ZNF416 GATA5 SLC16A5 SFXN3 ZNF225 SYNC SLC22A17 CACNA1G ACBD4 REC8 IFI35 UBE2L6 TMEM59L NMUR1 TBC1D3G EPSTI1 ANK1 GPR61 INKA1 ZNF471 TP53INP2 DUSP15 GIPC3 EDIL3 YBX2 LHX9 PLPP7 ZNF608 PLXNA2 SLITRK5 FRMD4B ZNF331 TXNIP ENPP5 KCNN1 SYTL4 TMEM145 ZNF528 MYO3A HEMK1 CALCRL ARAP3 HCAR1 ASPHD1 SLC15A2 FADS2 PRDM16 SPATA20 COL5A1 RIPPLY2 MGAT5B PRRT3 FRRS1L RNFT1 ABHD15 DLK2 MAMDC4 VAV3 HSPA2 TMTC1 TMEM35A KLLN ITGA3 GPR75 ADSS1 EPHB3 NPTXR YPEL1 DEPP1 TTC34 CPQ MAPK13 SMTN SRRM3 PLEKHM1 CLU PDZD4 ADAMTS15 ISG15 CHGB CYP2D6 RIMBP3C KSR1 CCDC24 OPHN1 ALKAL2 KCNC1 DNAJC22 ACE2 GCNT4 ASAP3 PCLO S1PR3 IRF9 RTN1 THPO H3C6 SLC4A8 ZNF155 TXLNB APOBEC3B PCDH10 CA11 CALY KCTD19 TMEM37 DTX3L TEAD3 RNF175 CCDC69 COL1A1 OAS3 PNMT ZNF700 CDK5R2 ITGA8 EOMES PLSCR4 PCDH7 WDR86 FBN1 CRISPLD1 ODAD3 TRIM5 C20orf204 RASD2 CORO6 C1R CELF5 DACT3 AIFM2 ZNF841 DOK3 CLIP2 ART5 EFEMP2 SERPING1 TTC9 PDGFRA IFI27 ZNF221 EDA2R LIPE DCHS2 MATN3 REPS2 MAPK11 CELSR3 KREMEN2 PARP9 ERBB3 ZNF570 ADAMTS7 BRICD5 TCEAL7 MAPK8IP2 EDNRB SEMA3E ATXN1 C1QL1 PPP1R1C TNNT1 IFIT1 STS CALHM5 ZNF441 SLC5A5 LAMB2 NYNRIN C3orf62 TMEM63C ITPR1 NES TGFB1I1 ZNF880 PAOX ZC2HC1C BTD RUNDC3A FOXD2 ZNF404 CYP26B1 ZNF468 SVEP1 ZNF285 SLC6A4 CHRNA9 KCNS3 MEIS3 MDGA1 BCHE ZNF780B GSDMB DOK7 C16orf86 TSKS FBXL16 ZNF136 BASP1 ZFHX2 ZNF547 HAAO BARX1 SHFL AARSD1 TMC4 COL9A2 RSKR CORO1A MAFB NACAD EMILIN1 GFI1 TEX14 ZNF470 ACSS3 OLFML3 PHLDA2 CFAP20DC TBC1D3L STX1B SHISA2 SAMD9 NR4A3 ADAMTS9 KCNS1 KCP CNTNAP1 UBAP1L STYK1 H2BC5 AK7 SLC27A1 IFIT3 SLC4A3 TBC1D3 ZNF224 IGFBP6 CYP2U1 SP5 WNT5A RASIP1 THRA ZNF264 MAP6 ABCG4 ZNF226 SLC6A17 STRADA TBXA2R HELZ2 COL5A2 FAM227A RAB3B SRCIN1 DMBX1 OAS2 RTN2 C3orf18 SYTL5 CAVIN1 KCNT2 CSPG4 TGFB1 NAV2 ANGPTL2 RSAD2 ZSWIM4 CD274 ABHD1 ZNF549 IFIH1 PHF11 CAPS ANKRD24 P2RX7 CRMP1 CLCNKA GLT8D2 CLCNKB DZANK1 IRAK2 CLEC4F MEI4 ZNF737 SYT3 KIF12 RAPGEFL1 CCDC136 TFPI2 EPOR CDKN1C ZNF98 TMEM86A ZNF396 ATP6V1G2 CCDC184 FOXA3 NRP1 ZNF284 RIGI TPPP3 CHGA STMN2 EXO5 ZNF233 FAM222A FOXP1 ZNF235 H3C14 SHOX2 CHSY3 KAT2B FABP6 ZNF595 FOSB TCP11L2 WDR88 LRATD1 OLFM1 ZNF467 LGALS3 TMEM179 IFITM3 FRMPD3 RNF207 AHRR NAGS HLA-DPB1 SMPD1 SARDH PEG10 TRIM56 NICN1 LMTK3 CYP1B1 NHSL2 HPCA ITGA7 IFI44 ZFP28 OAS1 MFSD2A SARM1 TLX3 SRGN CHRD SCG3 NMI TMEM121B YPEL4 ARHGAP23 AGAP2 SLC46A1 GRM2 GPC2 PPP1R3F LBX2 MAP1A OTULINL ARMCX4 GPR137C ITGA9 DISP2 SORCS1 ZNF417 SCN2B TSSK4 TBX6 CACNA2D2 SCART1 SLC12A8 SEZ6L2 H2AC6 TULP2 SPI1 APH1B ZNF223 CCNI2 SLC17A7 UNC13A PALM3 SLITRK6 APOBEC3G ALS2CL ADAP2 GRIN2D H2BC21 SNPH PRSS35 IGFBP5 MXRA8 PRSS23 CD24 EFHC1 PAPLN FOXN4 PCDH19 PLEKHG4B TOR4A PROCA1 TMEM54 BTN3A3 FGF13 SYPL2 PCDHB15 LYNX1 APBA1 PARP10 CIART RELL2 APOE BST2 IL17RC RCN3 XKR7 CBLN3 RDH5 TCEAL3 TBC1D3B PLAC1 PRR29 TFEB CARMIL3 ARTN TCF24 RBM43 FCHO1 DKK1 LXN FHAD1 ZNF17 ZBBX SLC9A9 ZNF563 PDE2A NXPH3 CCR10 CMPK2 NAP1L2 EHD2 TSPAN10 QRICH2 DNALI1 GALC BCDIN3D TRIM6 ZNF222 ZNF304 AP3B2 SCN3B HERC6 IFI44L KCNN3 ARSJ DCHS1 YJEFN3 BSN MYO18A LAMA2 TRIM22 OASL XYLT1 MMP2 ZNF548 ARHGEF19 AOC3 ZNF726 TBC1D2
Column: srep28299-s2.xls-Table_S2-Unnamed_7
Caption: Supplementary Information

Genes (146): TBXA2R ZNF285 ITGA9 COL5A2 PHLDA2 RASIP1 RTN2 AIFM2 ZFP28 PARP9 DACT3 ZNF331 ZNF682 PAOX CCDC184 EPHB3 SCN3B BSN ITGA8 ZNF91 TFPI2 EDA2R MAPK8IP2 ZNF880 ZNF492 CLU ZNF570 ZNF155 MEIS3 ZNF772 SERPING1 H2BC5 DCHS1 GFI1 AP3B2 AHNAK SORCS1 FEZ1 C3orf18 ZNF98 COL3A1 FCHO1 ANXA1 ZNF595 TCEAL6 PEG10 ZNF304 GABRB3 SPTBN4 PLCD1 GNAO1 ZNF467 PDZD4 ZNF471 FOXA3 BST2 KIF5C STMN2 BASP1 SYT3 SEZ6L2 KCNC1 HCAR1 JPH3 KREMEN2 ZSCAN18 IGFBP5 ZNF230 APOBEC3B FRRS1L NACAD NPTXR SYTL5 ZNF284 STXBP5L ZNF793 SLITRK6 LRRC4B THPO EHD2 FBXO41 CDKN1C ZNF441 CELSR3 ZNF681 DTX3 APOE QRICH2 RUNDC3A CIART IGFBP4 ACE2 SLC17A9 ZNF136 GCNT2 ZNF226 P2RX7 CXCL12 ZNF547 INA CACNA1B NOVA2 TCEAL3 TMEM121B ZNF737 ZNF506 PLEKHA4 STX1B ZNF548 CHRD MAP6 PRSS23 MFSD2A SCG3 EMILIN2 TMEM35A USH1G FBXO27 TMEM179 DOK3 BCHE SPDYC FAT4 CYP2U1 ANGPTL2 SLITRK3 TMEM63C SLC5A5 CACNA1G APLP1 ERAP2 ACSS3 XYLT1 FHAD1 SARDH EDIL3 DTX3L ZNF416 CELF5 MXRA8 SMTN ZNF470 PLAC1 TGFB1I1 UNC13A GPC2
Column: srep28299-s2.xls-Table_S4-Table_S2
Caption: Supplementary Information

Genes (145): TBXA2R ZNF547 ZNF682 SORCS1 FBXO27 GNAO1 CIART FAT4 SARDH TMEM121B LRRC4B SMTN EDIL3 MAPK8IP2 CACNA1B TCEAL3 DOK3 ZNF226 EHD2 MXRA8 ITGA8 CELF5 TFPI2 ACE2 SLC5A5 NPTXR MEIS3 CDKN1C ZNF155 ZNF470 ZNF331 SCN3B APOBEC3B PLCD1 SYT3 ZNF793 ZSCAN18 ZNF737 IGFBP4 FEZ1 PLEKHA4 SLC17A9 IGFBP5 BSN ZNF548 SLITRK3 FBXO41 AHNAK ZNF284 EMILIN2 KIF5C DTX3 SERPING1 ZNF681 BST2 RTN2 APOE ZNF136 DCHS1 SYTL5 ZNF492 RUNDC3A ZNF772 PARP9 ZNF880 CXCL12 ZNF471 INA COL5A2 STXBP5L BASP1 TMEM63C DTX3L PDZD4 ANXA1 NACAD AP3B2 ANGPTL2 ZNF570 ZNF441 ZNF416 SPDYC C3orf18 ZNF285 CCDC184 AIFM2 CHRD ZNF230 PLAC1 QRICH2 CELSR3 ITGA9 TMEM35A FHAD1 MFSD2A CACNA1G EPHB3 BCHE ZNF98 ZNF304 APLP1 SCG3 SLITRK6 SEZ6L2 ZNF91 EDA2R GABRB3 STX1B THPO COL3A1 ZNF506 FRRS1L KCNC1 GPC2 ERAP2 GFI1 JPH3 ZFP28 HCAR1 PRSS23 ACSS3 PEG10 SPTBN4 KREMEN2 TGFB1I1 XYLT1 PAOX GCNT2 USH1G RASIP1 P2RX7 ZNF467 NOVA2 FCHO1 CLU CYP2U1 ZNF595 TMEM179 H2BC5 PHLDA2 DACT3 UNC13A STMN2 FOXA3 MAP6
Column: srep28299-s2.xls-Table_S4-Unnamed_13
Caption: Supplementary Information

Paper: PMC4917863
